Gene lists read by software from the paper's tables and supplementary files (Rummagene). Names were converted to human gene symbols, whatever the organism studied; row order is not kept.

Genes (11): CD86 IL10 CD14 CD40 CD19 CD34 FCGR1A CD80 IL6 PTPRC IL3RA
Column: 40168_2020_Article_868.nxml--Antigen
Caption: 0.02% sodium azide and then labelled with antibodies to identify the dendritic cells (Table **4**)  Antibodies used for FACSCD3CD14CD16CD19CD34CD64CD123HLA-DRCD11cCD40CD45CD80CD86CD103 (Integrin αE)IL-6IL-10Integrin β7SIRPα (CD172a/b)

Paper: PMC7282036
